Paper: PMC11590298 (part 3 of 3)
Gene lists read by software from the paper's tables and supplementary files (Rummagene). Names were converted to human gene symbols, whatever the organism studied; row order is not kept.

Column: 13073_2024_1410_MOESM1_ESM.xlsx-Table_S4-bamp_genes_conf_90-11q13_3
Genes (158): CLCF1 FGF4 SPDYC PPP1CA LTO1 TCIRG1 GSTP1 CCDC87 CARNS1 SHANK2 TBX10 CST6 TRMT112 ATG2A SYT12 ESRRA RBM4 CAPN1 TMEM134 ACTN3 CFL1 CABP4 ZNHIT2 SF1 KMT5B SLC22A11 ALDH3B2 GAL ZFPL1 ARL2 PPP2R5B NRXN2 MUS81 SLC29A2 CHKA TBC1D10C CCDC88B CNIH2 RAD9A SNX32 YIF1A FGF3 KCNK7 KLC2 TOP6BL RBM14 EFEMP2 SSH3 FADD KAT5 PYGM CDCA5 IGHMBP2 POLA2 FAM89B MAP3K11 CATSPERZ CTSF EIF1AD CPT1A ZNRD2 RCE1 EHD1 SART1 FAU DPP3 NUDT8 BATF2 RPS6KB2 SYVN1 MRPL21 MAJIN PITPNM1 CD248 FOSL1 ACY3 MRPL49 CTSW EHBP1L1 MYEOV TM7SF2 DPF2 CDC42BPG LRP5 C11orf86 PELI3 PRDX5 FRMD8 GRK2 POLD4 FIBP BANF1 TESMIN SNX15 CDC42EP2 RELA RASGRP2 SLC22A12 NPAS4 PC CATSPER1 RBM14-RBM4 UNC93B1 FGF19 KDM2A MEN1 SPTBN2 SCYL1 RBM4B CCDC85B PPP6R3 SF3B2 GAL3ST3 CDK2AP2 TPCN2 MRGPRD PTPRCAP PACS1 LRFN4 SLC25A45 BBS1 PCNX3 RPS6KA4 DRAP1 GPR152 AIP ANKRD13D KCNK4 GPHA2 NDUFV1 MRPL11 MAP4K2 ZDHHC24 C11orf24 RAB1B TMEM151A OVOL1 RNASEH2C TSGA10IP TIGD3 SAC3D1 MRGPRF CTTN ALDH3B1 CABP2 C11orf68 BRMS1 CCND1 CORO1B SIPA1 NDUFS8 ANO1 LTBP3 CCS RHOD NAALADL1 PPFIA1 RIN1

Column: 13073_2024_1410_MOESM1_ESM.xlsx-Table_S4-bamp_genes_conf_90-11q22_2
Genes (62): AASDHPPT FAM76B CARD18 KDM4E CCDC82 KDM4D ARHGAP42 MMP20 ANKRD49 CWF19L2 MMP3 TRPC6 CEP126 TAF1D MED17 CASP5 VSTM5 SRSF8 FUT4 PIWIL4 PDGFD PGR KBTBD3 SESN3 PANX1 MMP12 HEPHL1 CARD16 BKGD GRIA4 MTMR2 CEP295 CEP57 BIRC2 IZUMO1R MRE11 AMOTL1 GPR83 MAML2 CASP4 MMP7 CWC15 YAP1 GUCY1A2 MMP27 DYNC2H1 BIRC3 CFAP300 TMEM123 CNTN5 MMP1 JRKL DCUN1D5 MMP10 MSANTD4 MMP8 CASP12 MMP13 ANGPTL5 CASP1 DDI1 ENDOD1

Column: 13073_2024_1410_MOESM1_ESM.xlsx-Table_S4-bamp_genes_conf_90-1q42_13
Genes (171): ZNF496 DRC8 DESI2 OR14A16 MIXL1 GCSAML CATSPERE ZNF670 OR1C1 TMEM63A TFB2M KCNK1 SIPA1L2 OR2G2 COA6 LYST OR2T35 PLD5 MAP1LC3C OR2C3 OR2W3 H3-4 GREM2 ARID4B TTC13 ZNF669 SDCCAG8 CAPN9 TOMM20 GJC2 JMJD4 OR2L2 WNT3A TRIM11 CNST PARP1 B3GALNT2 ZP4 EXOC8 SLC35F3 GUK1 C1orf35 H2AC25 ARF1 MAP10 TBCE ERO1B ENAH OR2L8 OR2T11 EPHX1 COG2 OR6F1 SPRTN ZNF678 EXO1 ABCB10 KIF26B OR14C36 OR2G6 EDARADD FSAF1 ZNF124 SNAP47 OR2M3 CDC42BPA EGLN1 SRP9 RGS7 NUP133 LIN9 OR2T33 ADSS2 FMN2 RNF187 AGT OR2T10 ACTN2 OR14I1 OR2T5 GPR137B OR2AK2 FH URB2 COX20 TAF5L AKT3 PCNX2 NID1 C1orf198 OR2M2 OR2G3 KMO HNRNPU TRIM58 WDR64 SPMIP3 RHOU ZNF695 COQ8A OR2B11 OR2T3 NLRP3 GALNT2 TSNAX RYR2 OR2T4 NTPCR DISC1 IBA57 CHRM3 WNT9A OR11L1 CHML CEP170 SCCPDH ZBTB18 PGBD5 OR2M5 OR2M4 ARV1 OPN3 OR2M7 LGALS8 GNG4 OBSCN RAB4A OR2T8 HEATR1 H3-3A FAM89A STUM AHCTF1 OR13G1 TARBP1 RBM34 TRIM67 CCSAP TRIM17 SMYD3 ACTA1 ZNF692 ACBD3 ITPKB PRSS38 ZNF672 GGPS1 OR2T27 OR2T12 LEFTY2 OR2T1 MTR PYCR2 OR2T6 LBR SH3BP5L GNPAT SDE2 PSEN2 MRPL55 H2BC26 OR2T2 LEFTY1 OR2L3 DNAH14 PGBD2 VN1R5 OR2L13 OR2T34 IRF2BP2 OR2T29

Column: 13073_2024_1410_MOESM1_ESM.xlsx-Table_S4-bamp_genes_conf_90-11p15_5
Genes (63): TALDO1 PGGHG CD151 IFITM2 NLRP6 DEAF1 CDHR5 ANO9 LSP1 RIC8A TNNI2 KRTAP5-1 TOLLIP IRF7 MUC5B CRACR2B RNH1 EPS8L2 BRSK2 MUC2 GATD1 KRTAP5-3 SCT KRTAP5-4 DUSP8 TMEM80 PNPLA2 DRD4 KRTAP5-5 HRAS CEND1 IFITM5 SCGB1C1 CTSD KRTAP5-2 MUC6 SYT8 CHID1 AP2A2 RASSF7 POLR2L RPLP2 MOB2 IFITM1 PSMD13 IFITM3 LMNTD2 PHRF1 TSPAN4 PTDSS2 LRRC56 PIDD1 BET1L MRPL23 SIRT3 B4GALNT4 CIMAP1A IFITM10 PKP3 SLC25A22 SIGIRR KRTAP5-6 TNNT3
